Source: Rummagene, which extracts columns of genes from supplementary tables. Genes are given as human symbols even where the study used another organism, and not in the table's order.

Genes (11): CALCA, CCL2, CXCL10, IL2, IL3, IL4, IL5, IL6, IL7, IL9, LIF
Column: sciadv.adx7511_sm.pdf-6-IL-1b

Paper: PMC13524031
